Paper: PMC3858561
Gene lists read by software from the paper's tables and supplementary files (Rummagene). Names were converted to human gene symbols, whatever the organism studied; row order is not kept.

Column: oncotarget-04-1748-s001.docx-0-Gene_SNP
Caption: the Northern Blot data showed that it is expressed also in BC cell lines (**Supplementary Fig. 1**)
Genes (8): B2M ERBB2 ESR1 HMBS HPRT1 MKI67 MYC PGR
